Paper: PMC12880724
Gene lists read by software from the paper's tables and supplementary files (Rummagene). Names were converted to human gene symbols, whatever the organism studied; row order is not kept.

Column: pone.0340367.s002.pdf-0-C1
Genes (8): C6, C2, C7, C4A, C9, C12orf57, C3, C5
